Paper: PMC2774323
Source: Rummagene, which extracts columns of genes from supplementary tables. Genes are given as human symbols even where the study used another organism, and not in the table's order.

Column: 1471-2202-10-129-S1.DOC-0-
Caption: at -80°C until further processed. Samples were homogenized and RNA prepared as previously described [**1**]  Additional file 1Detailed PCR and ISH methodology. This file contains additional information pertaining to the PCR and ISH methodology applied herein  Click here for file
Genes (8): OPRM1, PMCH, MC4R, FTO, OPRK1, NPY, POMC, AGRP
